Source: Rummagene, which extracts columns of genes from supplementary tables. Genes are given as human symbols even where the study used another organism, and not in the table's order.

Genes (516): ABCB4, ABCB9, ACAP1, ACHE, ACP5, ADAM28, ADAMDEC1, ADAMTS3, ADGRE1, ADGRE2, ADGRE3, ADGRG3, ADRB2, AIF1, AIM2, ALOX15, ALOX5, AMPD1, ANGPT4, ANKRD55, APOBEC3A, APOBEC3G, APOL3, APOL6, AQP9, ARHGAP22, ARRB1, ASGR1, ASGR2, ATP8B4, AZU1, BACH2, BANK1, BARX2, BCL11B, BCL2A1, BCL7A, BEND5, BFSP1, BHLHE41, BIRC3, BLK, BMP2K, BPI, BRAF, BRSK2, BST1, BTNL8, C1orf54, C3AR1, C5AR1, C5AR2, CA8, CAMP, CASP5, CCDC102B, CCL1, CCL13, CCL14, CCL17, CCL18, CCL19, CCL20, CCL22, CCL23, CCL4, CCL5, CCL7, CCL8, CCND2, CCR10, CCR2, CCR3, CCR5, CCR6, CCR7, CD160, CD180, CD19, CD1A, CD1B, CD1C, CD1D, CD1E, CD2, CD209, CD22, CD244, CD247, CD27, CD28, CD300A, CD33, CD37, CD38, CD3D, CD3E, CD3G, CD4, CD40, CD40LG, CD5, CD6, CD68, CD69, CD7, CD70, CD72, CD79A, CD79B, CD80, CD86, CD8A, CD8B, CD96, CDA, CDC25A, CDH12, CDHR1, CDK6, CEACAM3, CEACAM8, CEMP1, CFP, CHI3L1, CHI3L2, CHST15, CHST7, CLC, CLEC10A, CLEC2D, CLEC4A, CLEC7A, CLIC2, CMA1, CMKLR2, COL8A2, COLQ, CPA3, CR2, CREB5, CRISP3, CRTAM, CRYBB1, CSF1, CSF2, CSF3R, CST7, CTLA4, CTSG, CTSW, CXCL10, CXCL11, CXCL13, CXCL3, CXCL5, CXCL9, CXCR1, CXCR2, CXCR5, CXCR6, CYP27A1, CYP27B1, DACH1, DAPK2, DCSTAMP, DEFA4, DENND5B, DEPDC5, DGKA, DHRS11, DHX58, DPEP2, DPP4, DSC1, DUSP2, EAF2, EBI3, EFNA5, EGR2, ELANE, EPB41, EPHA1, EPN2, ETS1, ETV3, FAM124B, FAM174B, FASLG, FBXL8, FCER1A, FCER2, FCGR2B, FCGR3B, FCMR, FCN1, FCRL2, FES, FFAR2, FLT3LG, FLVCR2, FOSB, FOXP3, FPR1, FPR2, FPR3, FRK, FRMD4A, FRMD8, FZD2, FZD3, GAL3ST4, GALR1, GASK1B, GFI1, GGT5, GIPR, GNG7, GNLY, GPC4, GPR171, GPR18, GPR183, GPR19, GPR25, GPR65, GRAP2, GSTT1, GYPE, GZMA, GZMB, GZMH, GZMK, GZMM, H2AC8, HAL, HCK, HDC, HESX1, HHEX, HIC1, HK3, HLA-DOB, HLA-DQA1, HNMT, HOXA1, HPGDS, HPSE, HRH1, HSPA6, HTR2B, ICA1, ICOS, IDO1, IFI44L, IFNA10, IFNG, IGSF6, IL12B, IL12RB2, IL17A, IL18R1, IL18RAP, IL1A, IL1B, IL21, IL26, IL2RA, IL2RB, IL3, IL33R, IL4, IL4R, IL5, IL5RA, IL7, IL7R, IL9, INKA2, IRAG2, IRF8, ITK, KCNA3, KCNG2, KIR2DL1, KIR2DL4, KIR2DS4, KIR3DL2, KIRREL1, KLRB1, KLRC3, KLRC4, KLRD1, KLRF1, KLRG1, KLRK1, KYNU, LAG3, LAIR2, LAMP3, LAT, LCK, LEF1, LHCGR, LILRA2, LILRA3, LILRA4, LILRB2, LIME1, LST1, LTA, LTB, LTC4S, LY86, LY9, MACF1, MAGEA11, MAK, MAN1A1, MANEA, MAP3K13, MAP4K1, MAP4K2, MAP9, MARCO, MAST1, MBL2, MEFV, MEP1A, MGAM, MICAL3, MMP12, MMP25, MMP9, MNDA, MROH7, MS4A1, MS4A2, MS4A3, MS4A6A, MSC, MXD1, MYB, MZB1, NAALADL1, NCF2, NCOR2, NCR3, NFE2, NIPSNAP3B, NKG7, NLRP3, NMBR, NME8, NOD2, NOX3, NPAS1, NPIPB15, NPL, NR4A3, NTN3, NTRK1, ORC1, OSM, P2RX1, P2RX5, P2RY10, P2RY13, P2RY14, P2RY2, PADI4, PAQR5, PASK, PAX7, PBXIP1, PCDHA5, PDCD1, PDCD1LG2, PDE6C, PDK1, PGGHG, PGLYRP1, PIK3IP1, PKD2L2, PLA1A, PLA2G7, PLCH2, PLEKHF1, PLEKHG3, PMCH, PNOC, PPBP, PPFIBP1, PRF1, PRG2, PRR5L, PSG2, PTGDR, PTGER2, PTGIR, PTPRCAP, PTPRG, PVRIG, QPCT, RAB27B, RADX, RALGPS2, RASA3, RASGRP2, RASGRP3, RASSF4, RCAN3, REN, RENBP, REPS2, RGS1, RGS13, RIPOR2, RNASE2, RNASE6, RPL10L, RRP12, RRP9, RSAD2, RUBCNL, RYR1, S100A12, S1PR5, SAMSN1, SCN9A, SEC31B, SELL, SERGEF, SH2D1A, SIGLEC1, SIK1, SIRPG, SIT1, SKA1, SKAP1, SLAMF1, SLAMF8, SLC12A1, SLC12A8, SLC15A3, SLC2A6, SLC7A10, SLCO5A1, SMPD3, SMPDL3B, SOCS1, SP140, SPAG4, SPIB, SPOCK2, SSX1, ST3GAL6, ST6GALNAC4, ST8SIA1, STAP1, STEAP4, STXBP6, TBX21, TCF7, TCL1A, TEC, TEP1, TGM5, TLR2, TLR7, TLR8, TMEM156, TMEM255A, TNFAIP6, TNFRSF10C, TNFRSF11A, TNFRSF13B, TNFRSF17, TNFRSF4, TNFSF14, TNIP3, TOP6BL, TPSAB1, TRAF4, TRAT1, TREM1, TREM2, TREML2, TRIB2, TRPM4, TRPM6, TSHR, TTC38, TXK, TYR, UBASH3A, UGT1A8, UGT2B17, UPK3A, VILL, VNN1, VNN2, VPREB3, WNT5B, WNT7A, ZAP70, ZBP1, ZBTB10, ZBTB32, ZFP36L2, ZNF135, ZNF165, ZNF222, ZNF286A, ZNF324, ZNF442
Column: MOL2-15-462-s002.csv--Supplementary_Table_5_The_LM22_Signature_genes_provided_at_https_cibersort_stanford_edu_download_php
Caption: which has RNA‐seq data available. Using CIBERSORT [29] and the LM22 signature gene (Table **S5**)  Table S5. The LM22 Signature genes, provided at https://cibersort.stanford.edu/download.php  Click here for additional data file

Paper: PMC7858279
